Paper: PMC6640725
Source: Rummagene, which extracts columns of genes from supplementary tables. Genes are given as human symbols even where the study used another organism, and not in the table's order.

Column: fonc-09-00600.nxml--LIUS_in_cancer_cells
Caption: non-promoter binding factors in LIUS-treated cancer cells and non-cancer cells (93). As shown in **Table 10**  LIUS modulated the expression of chromosome conformation regulators in carcinoma cells and non-carcinoma cellsGEO IDCell typesCTCFRAD21POLR3APOLR3BPOLR3CPOLR3DPOLR3EPOLR3FPOLR3GPOLR3HGTF3C1GTF3C2GTF3C3GTF3C4GTF3C5BRF1BDP1E2F4JUNGATA1GATA2SMARCB1SMARCA4SIRT6UpDown
Genes (25): ANXA1, ATG16L1, ATG3, ATM, BOK, CASP10, CASP5, CD47, CDC25C, CXCL10, CYLD, DPP4, EZR, FPR1, HK2, ITGB1, ITGB3, MAP2K5, PANX1, PDGFRA, SRC, TLR7, TP53, TTK, VAMP1

Column: fonc-09-00600.nxml--Unnamed_4
Genes (40): AKT3, ATG10, ATM, BAG6, BCL2, BIK, BIRC5, BUB1, BUB1B, CASP1, CASP4, CCND1, CD47, CDK1, E2F1, E2F8, ENTPD1, GCLC, HGF, IFNGR1, IL18, IL1B, IREB2, ITGA6, KDR, MAP2K7, MYC, MYT1, NLRP3, NT5E, NUMA1, PDGFRA, PTK2, PYCARD, SRF, TLR2, TLR4, TLR7, TRADD, TTK

Column: fonc-09-00600.nxml--Mild_hyperthermia_in_cancer_cells
Genes (42): ANXA1, ATG5, AURKC, BAG3, BCL2, BUB1, BUB1B, CAD, CASP1, CASP7, CCNE1, CDC25A, CDKN1A, CYLD, E2F5, EGFR, ENTPD1, EZR, FAS, FPR1, HGF, HSPB1, IFNGR1, IL1B, ITGB1, ITGB3, KRAS, MAP2K7, MPO, MRTFB, MTOR, NLRP1, NT5E, PLK2, PMAIP1, SLC25A4, SNAP25, SRC, TFRC, TLR7, TP53, VAMP1

Column: fonc-09-00600.nxml--Oscillatory_shear_stress_in_non-cancer_cells
Genes (25): ATG7, BAG6, BCL2, BECN1, CASP9, CD47, E2F5, ENTPD1, FASLG, GCLC, GLS2, KRAS, MAP1LC3B2, MAP2K6, MAPK14, MRTFB, MYT1, NLRC4, NLRP3, P2RX7, PIK3CD, TLR3, TNFRSF25, VAMP1, YWHAZ

Column: fonc-09-00600.nxml--Unnamed_5
Genes (26): AURKA, BCL2L11, BIRC5, BUB1, BUB1B, CASP1, CDC20, CDC25B, CDC25C, CDK1, CENPE, CXCL10, DPP4, DRAM1, E2F8, ENTPD1, FANCD2, ITGB3, PIK3R1, PLK1, PMAIP1, RIGI, TFRC, TLR3, TTK, ULK2

Column: fonc-09-00600.nxml--Treatment
Genes (24): BDP1, BRF1, CTCF, E2F4, GATA1, GATA2, GTF3C1, GTF3C2, GTF3C3, GTF3C4, GTF3C5, JUN, POLR3A, POLR3B, POLR3C, POLR3D, POLR3E, POLR3F, POLR3G, POLR3H, RAD21, SIRT6, SMARCA4, SMARCB1
